Gene lists read by software from the paper's tables and supplementary files (Rummagene). Names were converted to human gene symbols, whatever the organism studied; row order is not kept.

Genes (8): AHNAK2, DMBT1, CA12, MMAA, HBB, FBLN2, NCF1, KBTBD11
Column: fonc-12-871568.nxml--Symbol
Caption: recurrent survival prognosis. After further screening, the results from multivariate cox regression analysis ( **Table 1**)  The list of independent prognostic feature cDEGsCA12HBBNCF1KBTBD11MMAADMBT1AHNAK2FBLN2

Genes (86): LAMA5, BACC1, CASP1, IQGAP2, CA12, ALDOB, GPX3, COX20, SERPINA4, OLFM4, C7, CAMK1, KLC1, MMAA, ALDH1L2, FLNC, CKMT2, STARD9, ILK, SYNM, REG4, SULT1A1, CP, TNXB, PTGIS, ARHGAP4, BCAS1, ANKHD1, COL11A1, LTBP3, SYNPO2, ITGAM, LTF, MUC5AC, GBP2, CLC, PCK1, CRYAB, NCF1, MRC2, FBLN2, AKAP12, SERPIND1, RAB27B, DEFA5, MAOB, APOH, LBP, SDR16C5, MYH10, HK3, ANK1, ITLN1, BAG2, RNASE2, CA1, GFPT2, PRELP, AHNAK2, DDX47, MATR3, CLCA4, AMBP, ADH1B, CNN1, DMBT1, CSRP2, LIMS2, IGF2BP3, F13A1, DBN1, AKR1B10, TNS1, PDLIM4, VWA5A, MAP1B, PTK7, HBB, KBTBD11, MYO5A, EVL, CLCA1, ALDH3A1, ICAM2, NES, TFF1
Column: Table_1.xlsx-Sheet1-Unnamed_0; Table_1.xlsx-Sheet1-Protein
Caption: ( Figure 1E ). Finally, 86 recurrent-related cDEGs with high reliability were obtained ( **Supplementary Table S1**)  Click here for additional data file

Paper: PMC9281446
